Paper: PMC11998461
Gene lists read by software from the paper's tables and supplementary files (Rummagene). Names were converted to human gene symbols, whatever the organism studied; row order is not kept.

Column: 13073_2025_1464_MOESM1_ESM.docx-5-Gene
Genes (45): ABCA4, ACADM, AP1S2, ARG1, BBS4, BRCA2, C17orf107, CBLIF, DBT, DSG2, EIF2AK1, FTL, GAA, GJB1, GNAS, GSS, HBA2, HIGD2B, ITGB3, MECP2, MMACHC, MMUT, MPL, MUTYH, MYBPC3, MYEF2, NAA10, PANK2, PAX6, PGM3, PMS2, RPS26, SARM1, SDHD, SGCA, SLC26A2, SLC2A1, SNX22, TIMM8B, TMEM216, TNFRSF13B, TOE1, TPP1, TUBA1A, ZNF276

Column: 13073_2025_1464_MOESM1_ESM.docx-6-Gene
Genes (55): AGL, C12orf57, C19orf12, CHM, CHRNE, CLCC1, CLN3, DNAAF3, DYRK1A, EBP, FTL, GAA, GJA5, GJB1, GJB2, GJC2, GPSM2, HBA2, HBB, HMGCS2, HNF1A, HNF4A, IL1RAPL1, KIAA0586, LDLR, MIB2, MKKS, MYO7A, NOP10, PEX5, PHEX, PIGA, PKLR, PMM2, POLR1C, RAD51C, RAPSN, RB1, RIN2, RPE65, RSPH3, SDHD, SHOX, SLCO1B3, SMARCB1, TAP1, TIMM8B, TMEM107, TMEM186, TMEM216, TMPRSS3, UFM1, XIAP, YARS2, ZNF276
